Source: Rummagene, which extracts columns of genes from supplementary tables. Genes are given as human symbols even where the study used another organism, and not in the table's order.

Genes (50): ACO1 ACO2 ADPGK ALDOA ALDOC BPGM CS DLAT DLD DLST ENO1 ENO3 FBP1 FH G6PC3 GAPDH GPI HK1 HK2 IDH2 IDH3A IDH3B IDH3G LDHA LDHB MDH2 OGDH PDHB PDHX PDK1 PDK2 PDK3 PDK4 PFKL PFKM PFKP PGAM1 PGAM4 PGK1 PGM1 PGM2 PKM SDHA SDHB SDHC SDHD SUCLA2 SUCLG1 SUCLG2 TPI1
Column: 41598_2017_9163_MOESM1_ESM.xlsx-RNA-seq-Symbol
Caption: changes of several genes involved in carbohydrate catabolism during syncytialization (Fig. 1B and Table **S1**)  Dataset 1

Paper: PMC5559526
